Source: Rummagene, which extracts columns of genes from supplementary tables. Genes are given as human symbols even where the study used another organism, and not in the table's order.

Genes (587): GRIN2D, RAB11FIP4, MT1A, HAPLN2, SLC1A2, BHLHE22, PCGF1, PROX1, PPP1R16A, C2CD4B, OLIG1, CHRNA3, WNK4, VAX1, TMEM59L, SYPL2, SHH, PRPH, FAM181B, PITX2, SATB2, HPSE2, PSD, NTN1, TMEFF2, HOXC10, SFRP1, CNIH3, RASGRF1, RTBDN, CNGA3, SHE, EPOP, HOXB6, LRP2, SP8, NR2F2, LBX2, SLITRK5, GATA2, GSC, DEGS2, OSR2, FAM163A, ARHGEF7, STAC2, KLHL14, KL, CROCC, DPYSL2, POU4F1, WNT3A, LHX9, COL2A1, EN2, CD70, DLGAP3, HOXD10, RSRC1, NOC2L, DLX4, UTS2R, DUOXA1, GRM4, RSPO3, INHBB, CYP26B1, SSTR2, WNT7B, ADCY5, CASZ1, FAM120B, RET, GDF6, CPXM1, KCNA1, PKMYT1, EOMES, IRX5, LRRC26, KCNN1, DRGX, EN1, CALCA, HES2, PCDH17, VWA5B2, EXOC7, OTX1, CFAP65, DOC2B, GOSR2, CRLF1, ISLR2, CDC37, TDRD10, HOXA9, TBX1, HOXB7, LMX1B, DRD4, CRTAC1, MNX1, SMUG1, EIF4E1B, CYP26A1, DDX31, LRAT, SRCIN1, DPYSL5, CBLN1, CACNG4, ALDH1A2, BMP1, FGF19, DLX6, FIBCD1, RNF39, GALR2, ALK, WNT3, TRIM31, PPP2R2C, MSX1, TCEA2, WNT9B, CDH23, LORICRIN, RELN, CFAP77, COX6B2, TP73, HOXD11, IDUA, SCAMP5, CDH22, S1PR5, GPR153, TFAP2C, DLX2, EFNA3, CD8A, KIFC2, DUSP4, PPP1R1B, CDK5R2, DRC5, ESR1, EXOC6, SYNGR3, WIF1, FOXL1, GRIN2C, KDELR1, SCN4B, ICAM4, IGSF9B, MYH11, ICAM1, SYT15, NHLH2, MEGF11, ALOX15, NKX2-1, GRM8, WNT10B, WNT16, ESAM, RORB, SYT2, NPHS1, PCDH1, NGFR, OSR1, SLC32A1, GPR4, WT1, PAQR4, NOTUM, NPAS1, AMN, LTK, PAX7, WNT1, PRDM16, ATP1A3, DLX5, FOXD3, ALKAL2, PRDM12, LHX1, SLITRK3, BARX2, MEIS3, CDCP1, ALOX12B, LRFN5, HOXA11, KCNK13, KISS1R, CBX2, MCOLN2, EHBP1, DUSP9, ATF3, SRP68, WNT4, BCL11B, BMP6, HOXD1, SNTG2, MAST1, SLC10A4, WNT10A, LRRC10B, NPBWR1, ROR2, TLX1, MYO5B, NKX2-8, GFRA2, TRH, EVX1, MT1M, CYP26C1, PCDH8, PAX9, EXD3, EGFLAM, ZIC4, POU2F2, NEURL1, NKX2-5, HBM, HES4, ERBB4, DOC2A, NR1H2, ICAM5, NKX2-4, HOXA13, DMRT1, FLT3, CBX8, GRIN1, TMEM132B, DUOX2, TNFRSF11A, CYP27B1, BTN1A1, HTR1B, PDGFRA, EGR2, SIX2, STK3, KCNK4, MCOLN3, HOXB2, HS3ST1, ELFN2, SPON1, KCNG3, SYT10, LRRC43, DMRTA2, CRHR2, NOL3, ESRP1, NTRK1, TCHH, CNR1, SFTPC, EPS8L1, HOXB5, TMEM63C, ACHE, MLNR, CERKL, CA7, HCN2, PCP4L1, OCA2, TBX18, RGL3, PITX1, TRHDE, GABRB2, LGI3, FNDC1, TBX2, NPAS3, BARX1, LGR5, PAPLN, COL15A1, TWIST1, NPM3, PDE1C, RTN4RL2, TSPAN8, F12, RBM20, MSX2, NEUROG2, COMMD3, PYDC1, BEND4, LTBP4, HNF1B, MYO3A, SLC30A3, HOOK2, ZNF536, NXPH4, SV2B, LBX1, HOXC11, TMEM200C, PRMT8, ZIC2, MSC, COL27A1, LHX5, C1QL4, BMI1, PNMA2, RNF220, NAE1, ZFHX4, GJA3, PROK2, HRK, GATA4, MYRIP, ABCG4, RPRM, C1QL3, HOXA6, NODAL, ULBP1, LRRC7, NPR1, B3GNT4, SYT7, GABBR2, TMEM102, KCNK9, FBXL8, BLK, NGEF, EFNA2, TBXT, HOXA7, CCNA1, REEP1, GJB2, GMPPA, DLX3, MEIS2, SAMD11, MAP2K7, OLIG2, SLC17A7, NRARP, FLT1, PAX2, CHMP6, LMO1, CITED1, ISM2, NKAIN4, PALM3, PTGER3, CA4, ELAVL3, SCNN1G, PANK4, FGFR3, NKD2, RIPK4, KCNA2, PLXNA4, CHD5, CBX4, NOTO, EMX2, KANK3, FDXR, UNC5A, RAPGEF4, LHX2, HOXD13, GBX2, CELF4, CHRM1, DLL1, C14orf39, DPYSL4, GATA5, ROBO3, GRIN3B, PRSS16, RFX4, ZIC1, NKX2-2, ELOVL2, HOXD9, CHRNB1, PDX1, GALR1, NDRG4, KREMEN2, NRN1, EFHD1, CDX2, HES5, GAS2L1, LRFN2, TBX15, MAFB, LINGO1, MAPT, NKX3-2, SRRM3, BAHD1, NR5A2, ANK1, NEFL, DCHS2, LINGO3, EMILIN2, LHX4, TMEM163, NTNG2, CNNM1, DUOXA2, VAX2, FOXD2, CALCB, HS6ST3, NR2E1, PTGDR, FOXP2, HOXC9, IL17REL, AVPR1A, IVD, PITPNM3, SLC6A4, RAMP2, FOXH1, HOXA3, LVRN, CACNA1E, FOXL2, GABRA6, KCNH3, SLC8A2, CYP24A1, C1QL1, SLC6A20, COL25A1, SHMT2, ERICH1, VGF, HOXC6, GPR158, SOX9, PDE4C, FSTL4, ULBP2, FOXQ1, ARID3A, BAIAP3, SOX17, YIF1A, SCRT2, ARX, HOXD3, OSTM1, MYL3, B3GAT2, HOXC8, PVALB, GAD1, SCN5A, SLC35D3, KLHDC8A, MMP25, PAX6, DNER, MEIS1, TAFA2, ANAPC2, HLX, GNAS, CRHR1, ALDH1A3, STMN2, CAMK2N2, RGMA, INSM2, COL23A1, CYP7B1, KCNS3, PAH, SOX14, PAX5, CABP1, TACSTD2, MLXIPL, POU3F1, MECOM, TMEM151B, KIT, AP1S1, MKX, ZBTB7C, PDGFA, DLL4, OXTR, GRIN2A, IGF2, COMP, ITPKA, HOXA10, CDKN2A, TAL1, CFAP61, ASCL1, EPHA6, ELMOD1, SNAPC2, EBF3, SOX21, COXFA4L2, NTF3, AATF, WNT11, ISM1, ALX1, ZAR1, CYS1, COCH, PLPP2, SELENOV, TAC1, RPRML, TRIM36, ZNF512B, KCNJ4, GALNT14, KCTD8, CLYBL, ABR, CPLX1, FGF11, FOXA1, HAND2, CCNO, HOXA5, LHX6, KLRG2, EBF4, TMEM132E, SOX18, POMC, STAC3, FOXE1, PRR18, ESPN, NMU, CFAP92, MCTP1, DKK2, GATA6, HS3ST3B1, GDNF, NR2F1, ATP8A2, LEMD1, INSM1, INA, DHH, SLC26A4, VENTX, CACNA1G
Column: srep37393-s5.xlsx-All-Unnamed_51
Caption: Supplementary Table 6

Genes (542): CA7, COL2A1, FAM163A, NKD2, CHMP6, HAPLN2, MSX2, TCEA2, NMU, S1PR5, ATP8A2, KCTD8, HOXB7, ISM1, HS3ST3B1, C1QL4, BMP6, PCDH17, PRMT8, STK3, MSX1, TSPAN8, HOXB2, NEUROG2, ABCG4, STAC2, ULBP2, BAHD1, DUSP9, NXPH4, PRSS16, PCP4L1, ZIC4, EN2, SOX18, DOC2A, SLC10A4, CNNM1, SFRP1, GBX2, WNT11, HOXB5, SLC32A1, TLX1, TMEM132E, EXD3, NOC2L, WNT3A, SLC17A7, HOXA10, ESPN, DPYSL2, MYO5B, RAMP2, MYO3A, RFX4, WNT7B, KREMEN2, SIX2, DDX31, SRRM3, HES4, ELAVL3, FGF19, HTR1B, CHRNA3, KL, LHX5, MMP25, MEIS1, FOXQ1, NKX2-1, FOXE1, CITED1, SYT2, HOXC10, PNMA2, HS3ST1, TBX2, BHLHE22, HOXC6, INSM1, CDKN2A, DNER, NKX2-5, NPM3, PPP2R2C, SYT7, HPSE2, PPP1R16A, AVPR1A, CNR1, WT1, SHE, FOXD3, SLC35D3, PALM3, CFAP61, MCOLN3, CDCP1, CRTAC1, GRM4, TMEM59L, PLXNA4, PDE4C, CDK5R2, CYS1, GAD1, KIFC2, CFAP77, RAPGEF4, ISLR2, LHX2, WNT16, STMN2, ALDH1A3, TCHH, GABRB2, EOMES, LRFN2, KDELR1, LTBP4, TRIM31, TAC1, CRHR1, CYP24A1, LRP2, PDGFRA, STAC3, MAP2K7, HOXD9, OTX1, KCNG3, GJA3, FOXL1, CDX2, MAFB, PDX1, SOX17, CBX4, C2CD4B, NR1H2, DMRTA2, KCNA1, RORB, MEGF11, ATF3, CCNA1, HOXD13, CNIH3, SNAPC2, MAPT, ATP1A3, SFTPC, CHD5, TNFRSF11A, GPR4, PANK4, BMI1, HOXA9, TAL1, B3GAT2, PAX5, MYH11, CPLX1, CNGA3, PLPP2, POU2F2, PRDM12, TFAP2C, COMP, PTGDR, RAB11FIP4, ELMOD1, CCNO, SATB2, GALNT14, EXOC7, GPR153, TRH, KCNK9, MECOM, ESAM, SAMD11, EIF4E1B, NTF3, EFHD1, ELFN2, ROR2, ICAM4, PAQR4, BLK, CYP7B1, PAX7, WNT3, FDXR, GABBR2, ZAR1, GAS2L1, HOXD10, HBM, TDRD10, RSPO3, ALDH1A2, HCN2, LMO1, NKAIN4, SHH, EVX1, KANK3, OSR1, CLYBL, FLT1, CACNG4, PAX6, IRX5, GRIN3B, LGI3, FIBCD1, KCNS3, LINGO3, TRHDE, ZFHX4, SLC6A4, EHBP1, INA, VAX1, POMC, FSTL4, RGMA, POU3F1, HOXC9, NRN1, RNF39, CYP26B1, PDGFA, SLC6A20, FLT3, PRR18, RNF220, NR2E1, PPP1R1B, GRM8, CROCC, PRPH, NKX2-4, PCDH8, CDH22, CBLN1, HOXD3, VAX2, GALR1, GALR2, COL15A1, IDUA, C1QL1, WIF1, F12, CD70, ESR1, GRIN2D, KIT, NTNG2, OSTM1, IGSF9B, PSD, NKX3-2, PROK2, CRLF1, KCNA2, RGL3, NTN1, DCHS2, CRHR2, DLGAP3, TP73, ELOVL2, PAPLN, DUOXA1, TMEM132B, B3GNT4, RTBDN, HOXD11, HOXC11, DPYSL4, MSC, OCA2, MNX1, NAE1, NRARP, COMMD3, TBX15, FOXL2, HRK, HAND2, RASGRF1, HOXA11, CALCB, UTS2R, GATA4, PROX1, COL23A1, NPAS1, PYDC1, DUOXA2, MAST1, CASZ1, ZIC1, ABR, PRDM16, FAM181B, OXTR, SSTR2, HOXD1, RELN, GJB2, KLHDC8A, SYNGR3, KLRG2, CALCA, KLHL14, ISM2, IL17REL, ARX, SYT15, GDF6, VWA5B2, ERICH1, HS6ST3, ITPKA, TAFA2, GOSR2, EGR2, DLX5, LRRC26, SCAMP5, PTGER3, NTRK1, FOXA1, TWIST1, ASCL1, VENTX, DMRT1, LGR5, PCDH1, NR2F1, NKX2-8, HES5, SYT10, CFAP92, CDC37, C1QL3, NOTUM, PVALB, CD8A, TMEM200C, SMUG1, FBXL8, NOL3, DLX3, FGFR3, WNT10B, MT1M, NPHS1, SOX21, COXFA4L2, NODAL, ICAM1, LINGO1, CBX8, ESRP1, ULBP1, ACHE, SCN5A, AP1S1, NKX2-2, CYP26A1, MCTP1, GRIN2C, GNAS, LBX1, WNT9B, CA4, MEIS3, DHH, ZNF512B, ERBB4, CHRNB1, SOX14, BEND4, DEGS2, DRGX, ALOX12B, GABRA6, PAX2, DUOX2, RBM20, NOTO, COX6B2, TMEM102, HOOK2, SLC26A4, DLX4, KCNN1, DLX6, CELF4, INHBB, ARID3A, BAIAP3, SRP68, FOXH1, ALKAL2, WNK4, HOXA13, NGFR, OLIG1, FOXD2, TACSTD2, DOC2B, GDNF, GRIN1, ICAM5, EMILIN2, COL25A1, SLC1A2, IGF2, OLIG2, SELENOV, DUSP4, MKX, SLITRK3, SHMT2, CPXM1, LTK, CABP1, BCL11B, LRRC7, ZIC2, EPHA6, HOXB6, BARX1, MT1A, HOXA7, LVRN, GSC, ROBO3, SCRT2, SNTG2, TMEM63C, NGEF, BTN1A1, CACNA1E, UNC5A, HOXC8, TBX1, HES2, EFNA2, WNT10A, RSRC1, POU4F1, RPRML, DRC5, CAMK2N2, DPYSL5, AMN, KCNH3, VGF, PKMYT1, COCH, GFRA2, FAM120B, PDE1C, NR5A2, GATA2, SLC8A2, EPS8L1, DLL1, CDH23, DLL4, FOXP2, EFNA4-EFNA3, BMP1, EGFLAM, KCNK13, LHX6, KISS1R, TMEM163, CBX2, RET, TMEFF2, LRAT, KCNJ4, SP8, KCNK4, IVD, NPAS3, LBX2, GMPPA, NHLH2, ALOX15, DRD4, ZNF536, ANK1, TBX18, FGF11, CHRM1, CYP26C1, NEURL1, PAX9, HLX, LHX9, CACNA1G, RPRM, TBXT, PITX1, LEMD1, PCGF1, INSM2, SLC30A3, MLXIPL, EBF3, YIF1A, SV2B, SCN4B, SOX9, CFAP65, DLX2, LRRC10B, DKK2, HOXA6, EN1, PITX2, TRIM36, ALK, MLNR, GATA5, EMX2, GRIN2A, SLITRK5, ZBTB7C, LRFN5, COL27A1
Column: srep37393-s5.xlsx-All-Unnamed_52
Caption: Supplementary Table 6

Genes (246): CBX8, FOXG1, HAPLN2, CDH22, CNGA3, TFAP2A, TACSTD2, NOC2L, RPP25, WNT11, KCNG3, GDF6, PCGF1, NR2F2, CYP26A1, GRK6, CABP1, AVPR1A, NOTUM, CYP7B1, CBX2, TMEM102, SCAPER, ULBP1, SHMT2, CYP24A1, TROAP, DLX6, HOXB7, B3GNT4, SLC8A2, MSX1, GREM1, CDX2, ABR, FLI1, F12, ADRA1D, DLX4, WT1, EBF3, BARX2, SLITRK3, CPEB1, ISM1, NPR1, CNR1, OVOL2, PITPNM3, HMX2, EN2, SOX17, RELN, EPHA6, CCNO, DMRTA2, DMRT1, CAV3, CLDN5, CRHR1, ATF3, HOXD3, CPNE5, MECOM, TCF21, MYRIP, MYH11, EIF2B5, POU4F1, VGF, GATA6, SHISA2, CFAP65, COL15A1, SYT10, C1QL4, OTOP2, PDE1C, SLC10A4, CDKN2A, ECE2, CA4, RPRM, FOXH1, CALCB, KL, EHBP1, SLC4A10, CRTAC1, IGSF9B, ONECUT2, EBF2, MEIS3, OXTR, NEURL1, EGR2, DNAJC22, DLL3, PAQR4, ESRP1, SYT15, PITX1, ALDH1A2, TBX2, GRIK5, SNAPC2, PDGFRA, CBX4, FGF19, BUB3, GAD1, RGMA, HOXD8, PNMA2, DPYSL2, LGI3, NKX6-1, SYPL2, FOXL2NB, PCDH17, TAL1, MLNR, GRIN2D, ARID3A, NMU, MNX1, OTX1, EPOP, DRC5, SV2B, HTR1B, TBX15, SMUG1, ADCY5, HOXB13, JPH4, ERG, LRFN5, TBX20, REEP1, GSC, FOXP2, INA, GRIN1, HES4, SCNN1G, GRIN2A, LBX2, DLX5, PITX2, HOXB8, COCH, SCN4B, MMP9, VENTX, CDCP1, AP1S1, DDN, SIX2, SIM2, OPLAH, KANK3, FAM162B, PKMYT1, LRRC26, GJB2, PTGDR, NDRG4, RBM20, ULBP2, TDRD10, COL2A1, VAX2, YIF1A, UNC5A, LRP1, SPATC1, ICAM1, NR2F1, CAMK2N2, NRXN2, NKD2, HOXA11, ROBO3, ATP6V1C2, SFRP1, GRID1, AMZ1, ATP1B2, ESAM, HOXD10, KIFC2, CFAP61, MSX2, ZIC4, RGL3, SNTG2, BAIAP3, RAPGEF4, CDH23, HCN2, KCNH2, SLC6A4, NPM3, KLHDC8A, KIF26A, HOXB9, CD70, HAND2, FOXF2, LRRC43, GNAS, LHX6, GMDS, RSPO3, ZIC2, ADCY4, FIBCD1, CYP27B1, PTGER3, ZIC1, PSD, GPR12, MEIS2, PDE4A, EFNA3, LTBP4, STMN2, NXPH4, GMPPA, SLITRK5, KCNA1, SHE, SHH, KCTD8, DLX3, MAPT, EBF1, PRR18, FLT4, GRIN3B, FGF8, MYO3A, GALR2, OSR2, CHRNA3
Column: srep37393-s5.xlsx-All-Unnamed_54
Caption: Supplementary Table 6

Genes (246): DRC5, CRTAC1, KIFC2, FOXG1, MMP9, PSD, MSX1, SV2B, RELN, EBF3, SNAPC2, GJB2, NR2F1, CFAP61, SYPL2, HOXB13, GRIK5, KLHDC8A, SHE, NDRG4, CFAP65, DDN, HAPLN2, NPR1, AMZ1, MEIS2, FOXP2, PDE4A, HOXB8, SLC4A10, RBM20, HES4, DLL3, GRIN3B, KCNG3, KANK3, SFRP1, OSR2, STMN2, TCF21, ZIC4, ADCY4, FOXL2NB, HMX2, CYP7B1, SLC8A2, COCH, PNMA2, LRRC26, SYT15, PTGER3, CBX2, C1QL4, SIX2, DNAJC22, TROAP, NKD2, MYO3A, CABP1, FLT4, EN2, PITX2, HAND2, MAPT, ICAM1, PDE1C, GMDS, NXPH4, B3GNT4, BARX2, NR2F2, KCTD8, GPR12, ZIC2, GAD1, BUB3, NKX6-1, KCNH2, LRP1, SLC10A4, PITX1, OTOP2, WT1, HOXD3, CBX8, MECOM, NMU, VENTX, FOXF2, CHRNA3, TAL1, CCNO, ATP1B2, CYP26A1, OTX1, EGR2, PWWP3A, DMRTA2, GATA6, POU4F1, HOXD10, CDH22, FIBCD1, CRHR1, CNGA3, TBX2, VGF, EFNA4-EFNA3, HCN2, SLITRK3, CD70, SCNN1G, AP1S1, NOTUM, DLX5, TBX15, WNT11, LHX6, NRXN2, PKMYT1, HOXB9, ADCY5, CDKN2A, GRIN2A, GRID1, ONECUT2, CA4, MYRIP, OPLAH, EBF1, SPATC1, F12, ATP6V1C2, EBF2, LBX2, GRK6, TDRD10, ESRP1, SHMT2, SHH, ISM1, PITPNM3, KL, RSPO3, HTR1B, MSX2, ULBP2, FLI1, KIF26A, FAM162B, CPEB1, BAIAP3, PCGF1, ALDH1A2, DLX6, SMUG1, SCN4B, PCDH17, GDF6, SCAPER, EPHA6, SIM2, DMRT1, INA, ULBP1, ECE2, RGL3, COL2A1, HOXD8, FOXH1, PAQR4, GRIN1, GREM1, TBX20, CYP24A1, DLX4, RAPGEF4, GSC, RGMA, NEURL1, COL15A1, LTBP4, FGF19, ARID3A, ATF3, IGSF9B, SOX17, CDH23, REEP1, CBX4, LRRC43, DLX3, CPNE5, ADRA1D, CALCB, HOXA11, LRFN5, CAV3, OXTR, SNTG2, ZIC1, CDX2, MEIS3, PRR18, GRIN2D, TACSTD2, SLC6A4, ROBO3, YIF1A, JPH4, GALR2, CLDN5, RPRM, EIF2B5, EHBP1, PDGFRA, CAMK2N2, CDCP1, MNX1, GMPPA, RPP25, SYT10, CNR1, ERG, ESAM, UNC5A, AVPR1A, TMEM102, OVOL2, PTGDR, GNAS, MYH11, LGI3, KCNA1, MLNR, NPM3, HOXB7, VAX2, NOC2L, SHISA2, SLITRK5, DPYSL2, TFAP2A, FGF8, ABR, CYP27B1
Column: srep37393-s5.xlsx-All-Unnamed_55
Caption: Supplementary Table 6

Genes (71): NKX3-2, LHX1, HOXB3, SIX1, NKX2-5, HOXC5, PITX2, HOXB4, DLX4, HOXB9, GBX1, NKX2-8, HOXC8, PDX1, PROX1, SHOX2, VAX2, OTX2, HOXB6, SIX3, LHX2, LHX9, BARHL1, POU3F2, CDX2, HOXA13, DLX2, DLX3, RAX, MEIS1, LHX6, HOXC6, MSX1, DLX1, ZFHX4, TLX1, POU2F2, NKX2-2, VSX1, HOXC11, MKX, HOXB5, OTX1, VAX1, ONECUT2, PITX1, MEIS2, LHX5, ONECUT1, MNX1, HOXC10, EN2, EN1, GSC, LBX2, DLX5, NKX2-1, ARX, LHX4, GBX2, NKX6-1, TLX2, ISL2, LMX1B, BARX1, POU4F1, OTP, HMX2, HOXC9, DLX6, EMX1
Column: srep37393-s5.xlsx-Homeobox-Unnamed_0
Caption: Supplementary Table 6

Genes (70): VSX1, TLX2, NKX2-1, ONECUT2, DLX3, TLX1, LHX2, LHX9, OTX1, HOXC10, GSC, LBX2, LHX4, POU4F1, NKX3-2, HOXB3, MEIS2, HOXB9, NKX2-2, SIX1, HOXC8, DLX2, POU3F2, SHOX2, EN1, OTP, LHX6, EN2, LMX1B, OTX2, NKX2-5, ONECUT1, EMX1, DLX5, RAX, ISL2, VAX2, HOXC11, CDX2, MKX, MSX1, HOXC5, HOXB4, BARX1, ARX, ZFHX4, PDX1, PITX2, NKX6-1, MNX1, SIX3, HOXC6, VAX1, GBX1, BARHL1, LHX5, POU2F2, HOXA13, GBX2, MEIS1, DLX1, HOXC9, DLX4, HMX2, PITX1, HOXB6, HOXB5, DLX6, PROX1, NKX2-8
Column: srep37393-s5.xlsx-Homeobox-Unnamed_1
Caption: Supplementary Table 6

Genes (48): MSX1, LHX6, HOXC8, HOXC11, MKX, HMX2, PITX1, TLX2, EMX2, HOXC9, NKX2-5, BARX1, HOXC6, HOXB8, IRX5, ZFHX4, NKX3-2, HOXB2, HOXD3, DLX3, VAX2, DLX2, GSX2, MEIS3, OTX1, DLX5, SHOX2, HOXD1, SIX1, PAX3, BARX2, RAX, VENTX, MEIS1, EN1, HOXD8, HLX, SIX2, ONECUT2, HOXB3, HOXD9, HOXB5, MEIS2, NKX2-3, HOXC5, POU2F2, SATB2, POU4F1
Column: srep37393-s5.xlsx-Homeobox-Unnamed_3; srep37393-s5.xlsx-Homeobox-Unnamed_4
Caption: Supplementary Table 6

Genes (106): HOXD12, POU3F2, MSX1, VAX1, GBX2, EMX2, LHX2, EN1, HOXA3, TLX2, BARHL2, ISL2, HMX2, OTX2, PAX3, LHX6, LHX9, POU2F2, LMX1B, ONECUT2, EN2, DRGX, HOXD10, OTP, HOXC9, ALX1, RAX, NKX2-5, GBX1, IRX4, POU3F3, HOXB5, HOXA7, HOXB2, PROX1, DLX6, VENTX, SIX3, PAX7, VSX1, HOXA5, DLX3, BARX1, HOXD9, LHX4, NKX2-1, HOXB13, HOXD3, EMX1, HOXB6, ONECUT1, SIX1, SHOX2, TLX3, NOTO, MEIS1, HMX3, ZFHX4, HOXC10, POU3F1, ARX, MEIS3, NKX2-3, MSX2, NKX3-2, HOXC8, HOXB9, LBX2, NKX2-4, DLX2, SIX2, NKX2-6, BARHL1, DLX1, MNX1, HOXA11, PDX1, CDX2, EVX1, POU4F1, HOXC12, TLX1, LHX5, HOXA9, VAX2, DLX4, HOXD8, BARX2, OTX1, HOXB3, NKX6-1, DLX5, NKX2-2, PITX1, HOXD13, LHX1, MEIS2, HOXA6, IRX5, HNF1B, HLX, ONECUT3, MKX, ALX4, HOXC11, PITX2
Column: srep37393-s5.xlsx-Homeobox-Unnamed_6
Caption: Supplementary Table 6

Genes (104): HOXA7, VENTX, HOXB9, HOXA11, HOXB6, MKX, PITX1, NKX6-1, HLX, IRX5, HMX2, POU2F2, VAX2, OTP, DRGX, POU4F1, HOXB13, DLX4, MEIS3, GBX2, LHX6, HOXC8, HOXD13, HOXA3, DLX5, NKX2-5, TLX1, MSX1, LHX5, PITX2, HOXC10, LMX1B, ARX, HOXD12, NKX3-2, EMX2, DLX3, VAX1, PAX3, HOXC9, SHOX2, EN2, LHX2, NKX2-1, DLX1, VSX1, BARHL2, NKX2-2, SIX1, SIX2, DLX2, HOXA6, HOXD10, HMX3, MEIS1, HOXB2, OTX2, HOXD9, ALX4, LBX2, LHX4, HOXB5, EN1, POU3F1, ALX1, IRX4, BARHL1, PDX1, NKX2-3, HOXC11, ONECUT2, BARX2, BARX1, MEIS2, POU3F2, PROX1, ONECUT1, ISL2, ZFHX4, EMX1, TLX3, NKX2-6, DLX6, RAX, PAX7, POU3F3, NKX2-4, HOXB3, LHX9, MSX2, HOXA9, SIX3, OTX1, EVX1, NOTO, TLX2, MNX1, HOXC12, CDX2, GBX1, HOXD3, HOXA5, ONECUT3, HOXD8
Column: srep37393-s5.xlsx-Homeobox-Unnamed_7
Caption: Supplementary Table 6

Genes (23): EN2, MEIS3, BARX2, EMX2, MEIS2, SIX2, HOXD9, HOXD3, OTX1, VSX1, HOXA11, DLX4, MNX1, ISL2, LHX2, LBX2, PITX1, LHX6, TLX2, MSX1, IRX5, VENTX, HOXD8
Column: srep37393-s5.xlsx-Homeobox-Unnamed_9; srep37393-s5.xlsx-Homeobox-Unnamed_10
Caption: Supplementary Table 6

Genes (96): LBX1, SIX2, EN2, POU3F2, NKX2-2, ONECUT1, OTX1, HOXD1, HOXB6, DLX6, EVX2, POU2F2, EN1, PAX7, IRX5, UNCX, GSX1, MEIS2, LHX4, MEIS3, PITX2, HOXC12, HLX, HOXB13, NKX6-1, TLX3, NOTO, HMX2, HOXA9, MSX2, IRX4, HOXC9, MSX1, OTX2, SIX1, MEIS1, NKX2-1, VSX2, SHOX2, NKX3-2, HOXB9, ONECUT3, ZFHX4, PROX1, BARHL2, EMX1, HOXD3, HOXB3, HOXA5, VENTX, HOXD9, CDX2, HOXB5, NKX2-3, PAX3, POU3F3, BARX1, HOXC5, ALX1, HOXD8, LHX1, HOXA3, OTP, HOXC6, NKX2-8, BARX2, NKX2-5, DLX4, HOXB4, GBX2, DLX2, RAX, HOXD12, HOXC10, SATB2, HOXB8, MNX1, ONECUT2, PDX1, LBX2, PHOX2A, POU4F1, LHX5, TLX2, TLX1, DLX3, SIX3, VAX2, HOXC11, PITX1, HNF1B, GSC, EVX1, VAX1, DLX5, HOXA11
Column: srep37393-s5.xlsx-Homeobox-Unnamed_12
Caption: Supplementary Table 6

Genes (94): HOXD1, MSX1, HOXD3, IRX4, PAX7, TLX3, EN2, SIX3, NKX2-1, DLX2, HOXB6, HOXA9, HMX2, GSC, HOXD12, LHX4, CDX2, ALX1, ONECUT1, ONECUT3, SATB2, DLX3, MEIS3, VSX2, DLX5, NKX3-2, ZFHX4, VAX1, NKX2-8, MSX2, LBX1, HOXA3, DLX6, POU2F2, NKX2-3, BARX2, PAX3, HOXA5, TLX2, POU3F3, HOXB4, UNCX, ONECUT2, TLX1, HOXB13, GBX2, HOXB9, OTP, PHOX2A, HLX, DLX4, HOXC11, HOXC10, OTX1, VENTX, HOXD8, HOXB3, PITX1, NKX6-1, RAX, EVX1, PROX1, NOTO, GSX1, NKX2-5, BARX1, HOXC5, BARHL2, MNX1, LHX5, HOXC9, MEIS1, SIX1, SIX2, OTX2, HOXB8, MEIS2, LBX2, HOXC12, HOXA11, EVX2, NKX2-2, PDX1, VAX2, HOXC6, EMX1, POU3F2, PITX2, EN1, SHOX2, POU4F1, HOXB5, IRX5, HOXD9
Column: srep37393-s5.xlsx-Homeobox-Unnamed_13
Caption: Supplementary Table 6

Genes (65): LMX1B, EMX1, ONECUT2, SHOX2, POU3F3, DLX5, HOXA9, VENTX, EN2, SIX2, ONECUT1, HOXC8, BARHL2, VAX2, GSC, OTX1, OTX2, HOXD8, VAX1, HOXB13, HOXA13, OTP, BARX1, HOXD12, ALX1, HOXC6, PHOX2A, CDX2, HOXA7, DLX1, HOXD11, LHX2, HOXC9, HOXB9, NKX6-1, HOXD13, HOXC10, LHX8, LHX9, LHX1, HOXB8, ALX4, SATB2, HOXA6, HOXA11, HOXD10, HOXD9, POU4F1, HOXB5, NKX2-3, DLX4, DLX2, SIX3, ISL2, HOXB6, EN1, HOXC11, SIX1, TLX1, GBX2, DLX6, HOXC12, EVX1, MEIS2, MEIS1
Column: srep37393-s5.xlsx-Homeobox-Unnamed_15
Caption: Supplementary Table 6

Genes (64): HOXC6, BARHL2, HOXB8, DLX1, LHX9, VAX1, DLX6, HOXB6, MEIS1, HOXC12, HOXD11, HOXB9, HOXB5, DLX5, HOXC10, DLX4, PHOX2A, DLX2, LHX8, HOXD12, POU3F3, SATB2, HOXA11, HOXD10, POU4F1, EVX1, HOXD9, VAX2, SIX1, GSC, HOXA6, HOXA13, CDX2, SHOX2, OTX1, NKX2-3, HOXC11, SIX2, ONECUT1, HOXC8, OTX2, HOXA9, LHX2, ALX1, ALX4, SIX3, EN1, ONECUT2, NKX6-1, HOXC9, ISL2, HOXD13, VENTX, EN2, BARX1, TLX1, HOXD8, GBX2, MEIS2, OTP, EMX1, HOXB13, LMX1B, HOXA7
Column: srep37393-s5.xlsx-Homeobox-Unnamed_16
Caption: Supplementary Table 6

Genes (64): SATB2, HOXC9, ZFHX4, EN2, HOXD9, PAX6, DLX2, HOXA13, HOXC11, MSX2, MKX, HOXC12, HMX2, ALX3, HOXB3, HOXC6, HOXD1, EN1, PROX1, DLX5, SHOX2, MNX1, RAX, VAX2, EVX1, SIX1, HOXC5, MEIS3, HOXD12, NKX3-2, NKX2-4, PAX3, POU2F2, GSC, VENTX, HOXD3, HOXC10, HOXB9, HOXA11, MEIS2, HOXB8, HOXB6, NKX2-2, LHX6, POU3F3, SIX2, EMX2, HOXB2, HOXB5, DLX6, HOXD10, FLT3LG, DLX3, MSX1, HOXD8, HOXB4, ARX, MEIS1, HOXC8, LHX2, LBX2, POU4F1, BARX2, HLX
Column: srep37393-s5.xlsx-Homeobox-Unnamed_18
Caption: Supplementary Table 6

Genes (63): HOXB6, POU2F2, EN2, LHX6, HOXC8, HOXB3, SATB2, HOXC5, PAX6, DLX2, HLX, MSX2, HOXA13, NKX2-2, NKX3-2, HOXD8, HOXB5, ALX3, EMX2, DLX5, MEIS1, HOXC12, LHX2, SHOX2, EVX1, MSX1, HOXC9, ARX, HOXD3, MEIS3, HMX2, DLX3, GSC, HOXB2, ZFHX4, HOXC10, BARX2, HOXD9, NKX2-4, HOXB8, POU4F1, HOXB4, HOXB9, VENTX, DLX6, HOXC6, PROX1, HOXA11, LBX2, VAX2, MKX, HOXD10, HOXC11, PAX3, RAX, MEIS2, HOXD12, POU3F3, HOXD1, MNX1, EN1, SIX1, SIX2
Column: srep37393-s5.xlsx-Homeobox-Unnamed_19
Caption: Supplementary Table 6

Genes (127): BARHL1, HOXC6, LBX1, IRX5, BARX2, HNF1B, VAX2, ALX4, GBX1, NOTO, PHOX2A, SIX1, HOXD11, VSX2, PDX1, HOXA3, POU4F1, DLX4, HOXA9, POU3F2, VSX1, HOXD3, HMX2, HOXA13, HOXB3, MKX, HOXC10, NKX2-4, RAX, MEIS2, HOXB9, NKX2-8, SATB2, EVX2, DLX5, HOXB2, PAX6, PROX1, NKX2-1, EVX1, ONECUT1, MEIS3, NKX3-2, HOXB6, HOXD13, HOXA7, VENTX, OTP, EN2, SIX2, HOXB8, BARHL2, PAX3, POU3F3, MSX1, BARX1, LHX9, TLX1, OTX2, HOXC5, HOXC9, HOXC8, CDX2, NKX2-3, HOXA11, ISL2, LHX5, LMX1B, UNCX, ALX3, HOXD1, MNX1, PAX7, NKX2-5, LBX2, POU3F1, EN1, GSX2, LHX2, HOXB5, NKX2-6, TLX3, PITX2, HMX3, SIX6, SIX3, EMX2, HOXD8, ZFHX4, HOXD9, ALX1, DLX6, MEIS1, LHX6, HOXC12, HOXC11, HLX, DLX2, DRGX, HOXB13, DLX3, ONECUT3, LHX1, ONECUT2, HOXA5, GBX2, HOXD10, VAX1, HOXA6, LHX8, ARX, NKX6-1, OTX1, DLX1, POU2F2, IRX4, HOXD12, LHX4, NKX2-2, TLX2, GSC, EMX1, HOXB4, SHOX2, MSX2, PITX1, GSX1
Column: srep37393-s5.xlsx-Homeobox-Unnamed_21
Caption: Supplementary Table 6

Genes (125): BARHL2, HOXC10, ONECUT3, DLX2, LHX8, HOXD3, TLX1, LBX2, NKX3-2, VAX2, NKX2-3, BARX2, HMX2, HOXB6, NKX2-1, NKX2-2, ISL2, VENTX, VAX1, SHOX2, HOXC8, HOXB13, HOXA7, PDX1, HOXC5, CDX2, IRX4, PHOX2A, HOXC9, POU4F1, MSX2, GSX1, OTX2, LHX4, GBX1, HOXB4, HMX3, ALX3, IRX5, HOXB8, POU3F1, OTX1, VSX1, HOXB3, NKX2-8, DLX6, SIX3, LHX6, HOXB2, LMX1B, MEIS1, EMX1, MKX, HOXD11, HOXD8, ALX4, GSC, NKX6-1, HOXD1, POU3F2, HOXC12, HOXD9, POU2F2, NKX2-4, ARX, ONECUT2, HOXD12, DLX5, NKX2-6, HOXA3, HOXD10, DLX4, OTP, NKX2-5, SIX6, ALX1, RAX, EN2, PITX1, HOXD13, DLX3, SIX2, UNCX, DLX1, ZFHX4, MNX1, HOXA13, NOTO, GSX2, SATB2, MEIS2, POU3F3, ONECUT1, SIX1, BARX1, HOXA9, HOXA5, HLX, LHX2, EVX1, BARHL1, MSX1, LHX5, TLX2, GBX2, VSX2, HOXC11, HOXB5, LHX9, PITX2, EN1, MEIS3, HOXA11, PAX3, TLX3, PROX1, HOXC6, EVX2, HOXA6, PAX7, EMX2, PAX6, LBX1, HOXB9, DRGX
Column: srep37393-s5.xlsx-Homeobox-Unnamed_22
Caption: Supplementary Table 6

Genes (103): NKX2-2, HOXC12, NKX2-8, HOXB8, MNX1, ONECUT1, HOXD13, LHX6, BARX1, OTX1, HOXA6, PITX2, LHX8, LHX9, GBX1, HOXA11, HOXD11, UNCX, SHOX2, BARHL2, DLX6, DLX2, VENTX, HMX3, GSC, HNF1B, HOXD12, HOXC8, TLX2, POU3F1, DLX5, MEIS3, ONECUT2, HOXA9, POU4F1, HOXB3, HOXD8, MEIS2, PITX1, NKX2-3, DLX3, HOXB5, LBX2, VAX2, HOXA3, EMX1, PHOX2A, HOXA13, MSX1, NKX2-5, POU3F2, IRX4, HOXC11, SIX2, GSX2, VAX1, ISL2, HOXB13, POU3F3, ONECUT3, BARX2, NKX2-1, LHX1, PDX1, HOXD10, VSX1, HLX, BARHL1, ARX, RAX, NKX3-2, HOXB9, MEIS1, HOXC9, SIX1, LHX2, HOXA7, PROX1, EMX2, GBX2, OTP, ALX1, NKX2-4, EN1, HOXD3, HMX2, NKX6-1, TLX1, DLX4, TLX3, LMX1B, HOXB6, POU2F2, VSX2, EVX1, EN2, HOXB2, MSX2, HOXD1, SATB2, HOXA5, EVX2, DLX1
Column: srep37393-s5.xlsx-Homeobox-Unnamed_24
Caption: Supplementary Table 6

Genes (101): HOXB5, PHOX2A, SIX1, HOXB8, NKX2-2, HOXA11, DLX1, HOXC12, ALX1, GSC, HOXD10, BARX1, PDX1, NKX2-8, POU4F1, ONECUT3, LBX2, BARHL2, HOXA9, POU3F1, NKX2-3, DLX5, LMX1B, HOXD3, ARX, POU3F2, HLX, NKX3-2, ISL2, BARHL1, GSX2, MSX1, HOXC9, HOXB2, SATB2, POU3F3, BARX2, VAX2, MNX1, HOXD12, EMX2, LHX8, LHX6, HOXA5, HOXA13, TLX1, HMX3, HOXA3, HOXC11, VSX2, EN1, OTP, NKX2-5, UNCX, MEIS3, PROX1, TLX2, LHX2, HOXB9, IRX4, VSX1, HOXB3, HOXD13, HOXD11, DLX6, GBX2, ONECUT2, HOXB13, NKX2-1, EMX1, HOXD1, HMX2, HOXD8, HOXA7, HOXB6, EVX2, PITX1, VAX1, PITX2, HOXA6, DLX4, DLX2, RAX, NKX6-1, MEIS2, DLX3, EN2, GBX1, SIX2, LHX9, VENTX, TLX3, EVX1, MEIS1, HOXC8, ONECUT1, MSX2, SHOX2, POU2F2, OTX1, NKX2-4
Column: srep37393-s5.xlsx-Homeobox-Unnamed_25
Caption: Supplementary Table 6

Genes (81): IRX5, LHX5, NKX6-1, HOXC8, POU4F1, DLX6, LHX9, NKX2-8, BARHL1, BARX1, TLX3, HOXD10, PITX2, DLX3, LHX8, VENTX, LHX6, SIX6, HOXA3, TLX2, PROX1, LMX1B, HOXD1, ISL2, HMX3, RAX, LHX1, HOXD13, HOXD3, ONECUT2, EMX1, HOXA9, VSX1, ALX4, PITX1, SIX3, SIX1, LHX4, NKX2-2, MSX2, LHX2, NKX3-2, HOXB9, CDX2, ZFHX4, DLX5, HOXB8, EN2, LBX2, ARX, HOXD9, ALX1, DLX4, HOXB6, LBX1, NKX2-5, GBX2, PAX7, HOXA13, MEIS2, MEIS3, DLX1, EN1, HOXD8, HOXD11, SHOX2, NKX2-3, UNCX, OTX1, MEIS1, HOXA6, HMX2, HOXB13, TLX1, MNX1, SATB2, NKX2-4, HOXC11, HNF1B, DLX2, POU2F2
Column: srep37393-s5.xlsx-Homeobox-Unnamed_27
Caption: Supplementary Table 6

Genes (79): PAX7, GBX2, HOXA3, ONECUT2, HOXC8, VSX1, HOXD8, IRX5, HOXD3, HOXA6, SHOX2, SIX1, ALX1, ALX4, LHX2, PROX1, PITX2, LHX6, ARX, MEIS1, HOXB13, HOXC11, NKX2-5, CDX2, ISL2, EN2, HOXD9, LHX9, DLX2, MNX1, LBX2, BARX1, DLX6, HOXD1, HMX2, EN1, HOXB6, EMX1, SIX6, MEIS3, NKX3-2, PITX1, LHX5, ZFHX4, HOXB9, HOXD10, OTX1, DLX4, POU2F2, DLX5, NKX2-8, HOXD13, TLX1, DLX1, DLX3, HOXD11, NKX2-2, SIX3, RAX, HOXB8, POU4F1, TLX3, VENTX, NKX6-1, UNCX, LHX8, NKX2-3, HOXA9, HMX3, MSX2, MEIS2, NKX2-4, TLX2, LMX1B, HOXA13, SATB2, BARHL1, LHX4, LBX1
Column: srep37393-s5.xlsx-Homeobox-Unnamed_28
Caption: Supplementary Table 6

Genes (39): OTX1, HOXB8, CDX2, PITX1, DLX4, HOXA11, HOXA13, EMX1, MSX1, HOXB9, DLX6, HOXB13, PITX2, EN1, HOXD13, LHX4, HOXA6, HOXC8, SIX2, HOXC5, SHOX2, MNX1, HOXD9, EN2, GBX2, HOXD10, HOXD3, HOXD8, VAX2, HOXA3, DLX5, ALX1, TLX3, LHX2, HOXC6, ALX3, GSC, SIX1, HOXD1
Column: srep37393-s5.xlsx-Homeobox-Unnamed_30; srep37393-s5.xlsx-Homeobox-Unnamed_31
Caption: Supplementary Table 6

Genes (103): ALX4, TLX2, ZFHX4, LBX2, HOXC5, HMX2, BARHL2, GBX1, HOXB9, MEIS3, HOXC8, DRGX, HOXC11, HOXB8, MSX2, DLX3, PAX3, DLX1, NKX2-4, LHX2, NKX2-3, HOXA5, EVX2, NKX2-6, HOXA3, SIX6, EMX1, NOTO, POU3F2, OTX1, MEIS2, TLX3, HOXC10, SATB2, LHX8, MNX1, NKX6-1, HOXB3, NKX3-2, HLX, SIX3, EN1, ONECUT3, RAX, POU3F3, POU4F1, LHX1, VSX1, HOXA13, SIX2, SHOX2, BARX2, ISL2, MEIS1, NKX2-2, OTX2, CDX2, HOXD1, MSX1, HOXD3, DLX5, GSX2, EN2, HOXC9, HOXB2, PAX6, POU2F2, IRX4, ALX1, PITX1, ONECUT2, ARX, VENTX, PAX7, HOXD11, DLX6, PHOX2A, HOXD13, LHX6, POU3F1, VAX2, NKX2-5, PITX2, GBX2, HOXB6, HOXC6, LHX5, PDX1, DLX4, GSC, HOXC12, HOXA9, EVX1, DLX2, HOXA11, ONECUT1, OTP, VAX1, HOXB13, SIX1, TLX1, BARX1, HOXD12
Column: srep37393-s5.xlsx-Homeobox-Unnamed_33
Caption: Supplementary Table 6

Genes (102): DLX5, PITX1, BARHL2, PHOX2A, OTP, TLX2, NKX2-6, ONECUT3, NKX2-2, NKX2-4, PAX3, MEIS3, HOXD11, VAX2, PAX7, GSX2, EN2, LHX8, HOXB8, SIX1, DLX6, HOXD12, HOXB13, MNX1, HOXA3, GSC, MSX2, DLX1, NKX3-2, VENTX, ALX1, DLX3, POU3F2, NKX2-5, HOXC8, POU3F3, SATB2, GBX2, CDX2, POU4F1, PAX6, ALX4, LBX2, OTX2, HOXD13, VAX1, RAX, HOXC5, IRX4, POU2F2, POU3F1, HOXC12, SHOX2, NKX2-3, BARX1, HLX, HOXA5, SIX6, ISL2, PDX1, OTX1, LHX6, DRGX, PITX2, DLX4, SIX2, MEIS2, HOXA9, HOXA11, MSX1, VSX1, ONECUT2, EVX2, LHX2, HOXD3, HOXB9, HOXC9, HOXC11, EMX1, HOXA13, NKX6-1, BARX2, ZFHX4, NOTO, EVX1, TLX1, HOXC10, GBX1, HOXC6, DLX2, HOXB6, TLX3, MEIS1, EN1, ARX, HOXB2, HMX2, LHX5, HOXD1, SIX3, ONECUT1, HOXB3
Column: srep37393-s5.xlsx-Homeobox-Unnamed_34
Caption: Supplementary Table 6

Genes (105): HOXD10, EVX2, POU3F3, HOXD12, BARX1, HOXD3, HOXA9, NKX2-3, LMX1B, VSX1, HOXD11, SIX6, LHX6, SIX1, MSX2, OTP, PITX2, HOXA5, HOXD1, TLX3, PAX3, EVX1, VAX2, OTX2, HLX, NKX2-2, HOXD8, PAX6, BARHL1, PITX1, LHX5, DLX6, HOXB13, TLX1, VENTX, HOXD9, NKX2-4, ISL2, POU4F1, ONECUT3, DLX5, LHX4, NKX2-6, HOXC12, HOXA3, IRX4, EMX2, ALX1, POU3F2, SIX3, HNF1B, ALX4, PDX1, ZFHX4, EN2, HOXC5, HOXC10, ONECUT1, MEIS1, NKX2-1, GSX2, HOXC11, GBX1, DLX1, HOXC6, LBX2, POU3F1, GBX2, ONECUT2, EN1, LHX8, DLX3, HOXB8, SHOX2, NKX6-1, TLX2, HOXA13, EMX1, OTX1, HOXB2, GSC, DLX4, MNX1, SIX2, HOXB9, RAX, NKX3-2, NKX2-5, PHOX2A, HOXA11, SATB2, DLX2, CDX2, HOXB3, BARX2, HOXC8, ALX3, VAX1, BARHL2, HOXD13, HOXC9, LHX2, HMX2, LHX1, PAX7
Column: srep37393-s5.xlsx-Homeobox-Unnamed_36
Caption: Supplementary Table 6

Genes (103): SIX6, HOXD9, POU3F2, NKX2-5, OTP, POU4F1, EVX1, MEIS1, DLX5, DLX4, PAX3, ALX4, GSC, EN2, EVX2, HOXD3, GBX1, HOXB9, HOXC6, VAX1, HMX2, NKX2-6, DLX3, ALX1, OTX2, PHOX2A, HOXA9, SIX3, LHX8, VENTX, HOXC5, VAX2, LBX2, MNX1, BARHL1, LHX5, PAX6, HOXD1, DLX6, HOXD8, HOXC9, HOXC8, HOXC11, TLX2, BARHL2, NKX2-3, PITX1, ZFHX4, HOXD10, RAX, NKX6-1, BARX2, LHX6, HOXC12, SIX2, NKX3-2, NKX2-4, HOXB8, LMX1B, DLX1, ONECUT3, HLX, PITX2, ONECUT1, BARX1, VSX1, CDX2, OTX1, EN1, HOXD13, ONECUT2, IRX4, LHX4, TLX3, HOXC10, SIX1, HOXA5, SATB2, NKX2-2, SHOX2, HOXA11, ALX3, TLX1, EMX2, GSX2, PAX7, EMX1, HOXB2, HOXB13, LHX2, PDX1, DLX2, HOXB3, POU3F1, NKX2-1, POU3F3, MSX2, HOXA13, ISL2, HOXD12, HOXD11, GBX2, HOXA3
Column: srep37393-s5.xlsx-Homeobox-Unnamed_37
Caption: Supplementary Table 6

Genes (91): POU2F2, HOXC11, MEIS2, NKX3-2, HOXA7, LHX4, SIX2, HOXD8, OTP, EVX2, LHX2, HOXA9, HOXC5, EN2, HOXB9, MEIS1, HLX, SIX1, HOXA5, TLX1, LHX1, MSX1, BARHL1, HMX2, HOXB2, MNX1, HOXD9, HOXD13, BARHL2, PITX2, PAX7, LMX1B, HOXC12, ONECUT2, PHOX2A, DLX2, BARX1, HMX3, DLX3, DRGX, HOXD10, PITX1, HOXC6, ISL2, ZFHX4, HOXD3, EMX2, IRX4, NKX6-1, HOXB13, GSX2, NKX2-3, HOXC9, VAX2, LHX6, EMX1, GBX2, HOXD11, VSX1, DLX5, DLX1, HOXA13, EVX1, UNCX, VAX1, POU3F2, IRX5, POU3F3, HOXB3, ARX, PAX6, SHOX2, HOXB6, ALX3, RAX, PROX1, HOXB8, HOXD12, SIX3, PDX1, NKX2-5, LBX2, POU4F1, HOXB4, GSC, MSX2, HOXB5, SATB2, MKX, POU3F1, OTX1
Column: srep37393-s5.xlsx-Homeobox-Unnamed_42
Caption: Supplementary Table 6

Paper: PMC5120258 (part 6 of 11)
